Paper: PMC6286250
Source: Rummagene, which extracts columns of genes from supplementary tables. Genes are given as human symbols even where the study used another organism, and not in the table's order.

Column: v1.xml-Table_1-ApprovedGeneSymbola
Genes (7): ADH4, ADH5, ADH1B, ADH1A, ADH1C, ADH7, ADH6
